Paper: PMC4374002
Gene lists read by software from the paper's tables and supplementary files (Rummagene). Names were converted to human gene symbols, whatever the organism studied; row order is not kept.

Column: v1.xml-Table_1-Unnamed_0
Genes (6): ARHGAP24, PTCH1, PTPN14, SMAD7, WBP1, WBP2
